Gene lists read by software from the paper's tables and supplementary files (Rummagene). Names were converted to human gene symbols, whatever the organism studied; row order is not kept.

Genes (7): C6, BBS9, C12orf57, C2, C3, C4A, C5
Column: mmc1.docx-0-Analyte; mmc1.docx-1-Analyte; mmc1.docx-2-Analyte
Caption: Supplementary data 1

Paper: PMC6057484
